Paper: PMC6854026
Gene lists read by software from the paper's tables and supplementary files (Rummagene). Names were converted to human gene symbols, whatever the organism studied; row order is not kept.

Column: Table_1.xlsx-Sheet1-Symbol
Caption: from the database and the top 500 mutated genes in EC were listed in **Supplementary Table 1**  The top 500 mutated genes in EC  Click here for additional data file
Genes (490): ADCY8, PTEN, COL6A5, PIEZO1, MAP3K15, MPDZ, TNS3, HERC1, WDFY4, BSN, RBM10, BCL9L, MYH14, SSH2, HELZ2, LRP1B, GON4L, TAB3, TNIK, TEP1, FRAS1, DST, RTTN, ALMS1, ADGRV1, MUC5B, CFAP65, HYDIN, HIVEP2, AKAP13, MROH1, DSCAML1, ZFX, XKR4, HUWE1, DGKG, TENM2, CHD7, SRCAP, ADAMTS16, KDM2A, FAT4, PLCB1, FUT9, LRTM3, PDZD2, LILRB5, BRWD3, VCAN, ATP8B2, CPSF1, MYH15, BCL11B, FMN2, VPS13D, AFF2, NF1, F8, SPAG17, RUNX1T1, PCDH19, TNRC6B, THSD7B, MYO9A, SPEF2, APOB, COL11A2, DCC, THOC2, NCOR1, TRPM6, NOTCH1, EIF4G3, CNTNAP2, RB1, CACNA1E, DNAH2, CDH11, GOLGA6L10, CACNA1H, ARID1A, NRXN1, PCDH17, ECE2, FCGBP, MYO15A, CSMD3, MED1, CNTNAP3, PTPRF, FREM2, CFAP74, NEB, SOCS6, NSD1, ARHGAP6, CELSR1, CELSR2, PCDH9, MAST4, ASPM, USP34, EDA, LMTK3, ZNF236, PLXNA1, DNAH3, NPAP1, ITGB4, DNAH5, ROS1, CFAP54, KMT2D, TCOF1, POM121, MAPK1, BCOR, WDR33, GPR179, KNTC1, NHS, PRKCZ, GOLGB1, KDM5A, TTN, COL6A3, MYO7B, MAGI2, BLTP1, NLRC5, FBN1, HERC2, HTR2C, DCX, NAA15, CACNB4, KCNA1, CDK12, PUM1, DICER1, ABCA13, VPS13A, MYH13, DLC1, AHNAK, CSMD1, UTRN, LRP2, COL22A1, MAGEC1, SMG1, NIPBL, DOCK4, GTF3C1, FREM1, BDP1, FSIP2, KIF4A, KANSL1, GRIN2B, KMT2C, SPHKAP, LYST, FRY, HMCN1, DOP1B, CHD2, FRMD4A, DNAH7, ZC3H12B, AHCTF1, SETD5, HLA-A, CACNA1F, HECW1, PLXNA3, NAV3, FBN2, TENM4, INTS3, DNAH10, SYNE1, MYT1L, ATP2B3, BCL11A, MKI67, AHNAK2, STAB1, WNK3, ARID4A, ROBO1, SLITRK1, DLG2, MAP1B, FLT1, TRIO, CDH23, AFF3, IQGAP1, MGAM, IRS4, NEXMIF, SYNE2, STK11, DNAH8, TET2, TAF1, NBAS, GRIN2A, ADGRL3, FRYL, SPTBN1, SIGLEC1, NLGN1, ARHGEF2, RALGAPA1, SLF2, RNF213, RIMS1, ARID1B, PKHD1, WDR81, AR, SLC4A4, MUC16, CHD6, NBEAL2, HLA-B, FNDC1, DCAF12L1, IGF2BP2, BCORL1, ERBB2, PLCH1, CLCN5, LRRK2, NFAT5, MUC17, TRIOBP, TRPM3, SZT2, BRWD1, ZNF407, MUC4, SCN8A, WIZ, PCLO, HRNR, RELN, CUBN, BLTP3A, KLHL4, PTPN13, TNXB, FLG2, DYNC2H1, IGSF10, SPTBN4, CACNA1B, NFE2L2, DCHS1, MYH2, CHD4, PDE4DIP, RBM39, UTP20, EYS, LPIN2, ZSWIM8, TRPS1, SVEP1, SPEN, KIF26B, LRP5, PKD1L1, CIC, DNAH11, SOX11, BCR, ITSN2, PCDHA2, OBSCN, CREBBP, MAP2, TP53, ROCK1, PEG3, CELSR3, DNAH17, HIVEP1, MYH8, STAG2, MED13, MYH9, PCDHB15, CUX1, EIF5AL1, RYR3, LAMA5, BIRC6, DOCK11, HCN1, DSCAM, CEP250, ZEB2, HSPG2, CEP192, COL6A6, FAT3, CELF2, AFDN, SPTAN1, PRUNE2, SVIL, TRRAP, NRK, KDM6A, PLXND1, ONECUT2, GRIA3, PRKDC, FLNA, SLC12A5, MXRA5, SLITRK5, ZNF536, SPEG, XIRP2, PCDH15, LAMA1, ASH1L, MAP3K14, ATG2A, TENM1, ROCK2, ANK2, USH2A, PABPC5, BAZ1B, SPATA31D1, RYR1, PIK3R1, POLQ, AMER1, SYTL2, MTUS2, NRXN3, PTPRT, LEPR, HECTD4, PKD1, CASZ1, THSD7A, CDH12, GABRB3, KIF3B, COL5A1, MACF1, FAT1, NBEA, ZXDB, FLNC, FLG, USP9X, NBEAL1, PLXNA4, KRAS, ANK3, TCHH, SPTBN5, SLC44A2, ANXA8, MTOR, ZFHX4, PLXNB2, SPTA1, PTPRD, ZFP36L1, MUC2, TRIM9, MED12, LRP1, KMT2A, SACS, CMYA5, BAHCC1, SETD2, NFASC, SLITRK2, DIDO1, HTT, MEGF8, CACNA1C, TEX15, LRBA, UNC79, AKAP6, CHD5, DPP6, TP53BP1, ERBB3, ARPP21, CEP350, DSP, SI, KDM5B, NLGN4X, IGFN1, PCNX1, RANBP2, PCNT, CFAP46, EP300, PIK3CA, ZFHX3, COL11A1, CENPF, SPRY3, PLEC, CAMTA1, RB1CC1, DCHS2, ICE1, TP63, CASP8, ATAD2, TEPSIN, DNAH1, LAMA3, ACACB, WDFY3, TSC2, DMD, RYR2, ADGB, MDN1, TPR, CPLANE1, TCF20, ADGRG4, MYCBP2, SIPA1L1, CCDC141, SMARCA4, DNAH9, COL7A1, ADAMTSL3, POLR1A, ZC3H11A, PCDH11X, TG, ATP10A, MCF2L, MGA, DNAH6, KALRN, PCDHB7, FAT2, ARHGAP35, SCN7A, DDX3X, IQCN, FBXW7, BOD1L1, ATRX, DYNC1H1, MIA3, MAGEC3, PKHD1L1, SIPA1L3, TICRR, DMXL2, MED12L, SMAD4, TET1, ABCC5, CSMD2, NWD1, GPRASP1, PREX1, NOTCH3, UBR4, VPS13B, BPTF, GOLGA6L6, FAM47C, MDGA2, ATR, EP400, ABCA12
